Paper: PMC8063416
Gene lists read by software from the paper's tables and supplementary files (Rummagene). Names were converted to human gene symbols, whatever the organism studied; row order is not kept.

Column: 13075_2021_Article_2507.nxml--Gene_name
Caption: inhibitor were performed focusing on the innate immune system effectors (list on supplementary Tables S1-S**2**)  Model activity values and differences between treatments among the innate immune system deregulation effector proteinsFCGR1AS100A9NFKB1IL8MYD88RELAATG5CSF1SQSTM1TLR7ICAM1MIFS100A12S100A8MAP1LC3AINHBA
Genes (16): S100A9, NFKB1, ATG5, MYD88, ICAM1, MIF, FCGR1A, CXCL8, S100A12, TLR7, CSF1, RELA, S100A8, MAP1LC3A, INHBA, SQSTM1

Column: 13075_2021_2507_MOESM2_ESM.xlsx-S2-Unnamed_2
Caption: effectors and the drug protein targets were defined through manual curation of dedicated databases [18–**2**]  Additional file 2: Supplementary tables. Includes from Supplementary Table S1 to S10. Contains information on scientific literature-based disease and drugs characterization, summary of information included in the truth table, list of publicly available gene expression datasets used for results contextualization and validation, results from the analysis of these datasets and bibliographic information supporting the interactions within the predicted mechanisms of action
Genes (64): IFNGR1, MMP3, IL18R1, CX3CL1, NLRP3, IL12B, IL17A, UNC13D, CXCL9, IL6, C1QA, FCGR1A, TLR5, IL18BP, ATG5, C1QB, PRF1, IL13, FASLG, ICAM1, SQSTM1, C2, NCR2, MYD88, TLR4, RELA, LACC1, IL1R1, INHBA, C4A, IL18, TGFB1, IL1B, NCR1, IL2RA, IL4, SH2D1A, S100A8, CSF1, CXCL10, IL21, MIF, IL23A, IFNA2, IL10, RAB27A, PPARG, SOCS3, FAS, TLR7, NFKB1, HMGB1, TNF, NCAM1, IRF5, CD163, NLRC4, S100A9, IFNG, MAP1LC3A, TLR9, S100A12, NCR3, CXCL8

Column: 13075_2021_2507_MOESM2_ESM.xlsx-S3-Unnamed_4
Genes (7): ADORA3, IL1B, ADORA2A, IL6R, IL1R1, DHFR, NR3C1

Column: 13075_2021_2507_MOESM2_ESM.xlsx-S6-Unnamed_1
Genes (1538): PDGFA, ITGAM, GON4L, CAMP, ACOX2, RING1, DNAH1, PDRG1, ZNF512, CNOT11, KCNJ13, ETF1, GADD45B, HNRNPA2B1, PAN2, TNFAIP3, SLC44A1, DDB2, LRRC1, TMOD1, RFX5, RAB35, RUSF1, ZKSCAN2, AIM2, HNRNPH3, MTERF4, YPEL3, TNFRSF21, PAFAH2, GEMIN8, ATP11A, CNIH4, PPP1R18, NUDT13, BCAS4, ZNF830, TULP3, CERT1, MAB21L3, WDR35, HPD, TSPAN9, BLTP2, MFN2, SLC49A4, MRPL9, MECR, VAMP7, TMEM59, GPER1, FCGR1A, ARF3, PDXP, EPM2AIP1, CHERP, ABHD5, PJA1, FBXO21, PDHB, MIS12, TIMM21, GAPDH, TESPA1, STMN3, SMPD3, ELP2, SNAPC5, ASTE1, RMDN3, AKR1B1, GCLM, C1orf116, PRP4K, MYH3, SELP, KIF5C, IMMT, CKLF, GALT, ARHGAP6, THUMPD1, CYB5R4, TDRKH, BAZ1A, PRTFDC1, BOD1, S100A11, SIAH2, ZNF239, AKAP9, PPP1R3B, CD22, DNAJA3, ZSCAN2, KLRB1, PPP6R2, RPUSD4, PLPP5, GLOD4, OGFOD1, TBC1D9B, PCTP, NUP133, JUNB, GEMIN4, IL16, HPSE, FIP1L1, HACD1, GOLGA1, ARMH3, CDK5RAP1, ARHGAP18, ATP8B4, FAM13A, RSL1D1, ZER1, AACS, RUSC1, FCGBP, RNASE2, PDS5B, ZNF692, CLK2, PLEKHG4, L3MBTL2, RPLP2, LDLRAP1, EI24, DNMT1, RUFY1, PMPCA, DENND2D, TIPARP, MTMR3, TBC1D20, NONO, VPS33B, PPP1R15A, ELP6, DHX9, GASK1B, MRRF, FCRL5, PIEZO1, OXA1L, MUTYH, ADK, CCPG1, VCAN, FAM53C, HLA-DPA1, FURIN, MITF, FAM43A, CENPC, HLA-DMA, CTCF, SLC7A1, ETS1, C14orf119, CDA, RPL32, FOXK2, SETD6, AZIN1, DCAF12, MBNL3, LRRK2, FAN1, CHKB, AKAP11, TYW1, ALOX12, EDRF1, NR1H3, GRN, IL24, TMEFF2, RFC1, RPL5, WDR59, VPS37B, TARDBP, FZD5, RBMX2, SCMH1, PDHA1, ZNF142, ZSCAN18, COL10A1, CRTAM, TBC1D4, CCR6, NFATC2, PYROXD2, AKAP8, CD244, FBXO9, MBTPS1, FARP2, FCAR, RBFA, SCRN1, GALNT12, FLOT2, PACS2, OSGEP, ZRANB1, PLXDC2, FBXL12, ZNF532, WDR70, NUDT9, PXK, CPEB3, HEMK1, TSSK6, MAN1C1, CARD6, SH3BGRL2, AZU1, ZNF256, CSTF3, GUCY1A1, ASAP1, JAM3, RPL30, VNN2, CEP250, COL6A3, ABLIM3, ACAD11, ILKAP, EDF1, BCKDK, OVGP1, PIGL, TFPI, RBM6, HSDL2, CCNDBP1, ARL4A, AK5, ARG1, NIF3L1, PIK3CG, ZNF438, CBS, ACKR3, MGAT4B, CD160, SUPV3L1, LCK, HHAT, MXI1, PRKCQ, ZSCAN22, WBP2, DCLRE1C, GPN2, KPNA1, GNPAT, CD83, CDK14, UBIAD1, POLE3, ABI2, PRUNE1, GRK6, ITPR2, ALDH3A2, DELE1, CD164, SLC9D1, PLOD2, NPM1, SNCA, DPH7, NSMCE4A, DDX23, CHTF18, NAA35, YY1, IFNK, IL12RB2, PWP1, DYSF, FAM111A, GLIS2, RIMKLB, POMT1, TCL1A, ZBTB3, DOCK10, FOS, FCGR2A, POPDC2, OPLAH, SLC37A3, MS4A4A, FHIP2A, SPI1, APTX, SH2B1, BBS2, ZDHHC14, NFIL3, ZSCAN26, SLC43A2, PLLP, ID3, RNF34, UBE2Z, KLHDC4, ULK1, FCER1A, ALPL, LTBP1, ARHGEF11, CRELD1, KL, H1-2, LRRC47, DNAJC9, LGALS4, ECHDC2, PNPLA2, ZC3HC1, TMEM158, CCL28, XRCC5, WDTC1, MTCH1, TUBGCP5, DLST, IL2RB, BOD1L1, ZNF319, TIMP2, RPS19, PI4KA, RPP38, AHI1, YIPF1, AKIRIN2, TP53I3, EXOSC10, ZRSR2, MTR, HK1, CD151, CD163, GLIPR2, FTSJ1, TSC2, FCER1G, TSPAN32, MTHFD2, C11orf24, HRH2, NUMA1, ERCC5, HMG20A, MAP3K14, TAGLN, SIGMAR1, PRKD2, NUP58, TKT, PF4, CD6, FAM13B, SMOX, MAN1A1, TNIP1, NAE1, ZNF329, SLC11A1, MAP3K3, SERTAD3, TGIF2, CFAP298, TCERG1, OSBPL6, PIP4P1, AP1G2, IK, TAF1C, CLCN3, COLGALT1, ATOSB, NR2C1, MAPK1, FAHD2A, TMEM88, FGR, ALAS2, MPHOSPH6, SORT1, GLS, SCN1B, MGRN1, DPM2, KRABD4, PLIN3, NRBF2, P2RY1, PGLYRP1, RHOU, PRKAR2B, HOXB2, LRRC56, IRAG1, MAOA, MTERF3, AKIRIN1, TGFB1I1, NUDT16L1, ENTPD7, MATR3, DDX31, PTEN, TRIM44, TNFAIP6, CEBPD, KLF5, IRAK3, HIP1, IL1R2, CHMP4A, EEF2K, CD177, CREB5, RAB13, DCAF5, HOMER3, GAL3ST4, ZNF608, SLC25A37, PGBD1, LY96, GNB4, RHOBTB1, CAPRIN2, SLC22A15, SYTL2, RIT1, OPN3, ALG8, CMTM6, LUC7L, DYNC1H1, FCRL1, TPPP3, MAP2K2, INHBB, WDR75, SDHA, ANAPC5, SDC4, RAB3D, SLC4A1, LAPTM4B, PLCXD1, STRBP, DPP4, ADM, ABTB1, ACSL1, MAF1, DHX16, CACNA1E, SPAG8, NABP1, NADSYN1, ANKRD26, PSENEN, KIF1B, RPL36AL, TRAPPC2, B3GNT5, C1QTNF3, BCL2, RP2, ZNF490, RPL4, WDR19, PHF21A, SNX3, MTPN, LTV1, TMEM70, LMNB1, CD2, RPP21, FCMR, FKBP9, IST1, EP400, APLP2, ECHDC3, CTNNA1, EEF2, POGZ, GLRX5, ZMYM3, ANXA3, YOD1, DUSP1, NARS1, CRISP2, RPL3, DPEP2, CLEC2D, SFSWAP, AGTPBP1, ANAPC4, DGAT2, UBE2M, ZFP36, COPS7B, TSEN2, GP1BB, VPS36, CCT5, GRAMD1A, TMC6, UPP1, POC1B, FNBP4, G0S2, DDX24, CAPZA1, SELENBP1, KLHL3, MPL, SIAE, IGFBP2, GRINA, ERCC6, GARRE1, FTH1, TLR1, ELAVL1, ZNF473, TMED8, USP12, TSPO2, APAF1, EOMES, LARS1, RNF24, MIMS2, ZNF14, BPGM, MCM7, STRADB, DIDO1, UVRAG, ACAP2, SRPK1, LARGE1, KCNH7, SLC22A4, TOP2B, ZSCAN21, MIDN, SLC35D1, PACSIN2, TRNAU1AP, MMS19, SARAF, MALT1, BICDL1, TRPT1, RPL19, ASNS, HMGN4, RAD1, P2RY10, LYN, METAP1, IL7R, RPS28, FECH, SH3GLB1, EXOSC4, GSE1, TMEM45A, MAP2K5, PHACTR4, PADI4, RHCE, STON2, SLC25A14, CD27, SOS2, CBLB, RALBP1, RNMT, LIM2, ZNF7, R3HDM1, RAB6B, HLA-DQB1, ESYT1, RAB10, MAP1LC3B, SKAP2, ENOSF1, ZNF30, CAPNS2, GP6, IGF2BP2, HRC, SERPINF1, SAP30BP, SFMBT1, SIRT5, GLUL, FPR2, P2RY8, CLEC5A, SUGP2, MTIF2, TJAP1, G6PD, PPHLN1, SUCNR1, SERPINB1, SPON1, RIOX1, REPS2, LFNG, SIGLEC5, TCEA1, MCTP1, SLC6A4, UHRF2, PGGHG, HLA-DRA, ITGB7, PNPO, TERF2IP, ACAD9, DCP1A, FCER2, EFL1, HSPA8, BCS1L, VAMP4, ITK, CA4, MMADHC, CYP2R1, SEMA6B, ABLIM1, ZFAND3, PRSS35, ASIC4, NPIPA1, KIFC2, TTC3, MAGED1, PPP1R3D, GNAI3, C1QC, PBX1, HP, C1orf198, ZRANB2, ENTPD1, ZC3H8, ZNF232, PCCA, AP3B1, ARHGEF12, UBE2J1, AP3S1, ELOVL4, C1orf56, PPP1R12A, SLC24A3, CYSTM1, IMPDH2, HDAC4, SSH1, GZMK, NUP42, HDGF, TCN1, RAB1B, MRPS18B, ANKZF1, HNRNPH1, RRAGD, SLC25A17, LENG8, RAB5IF, PCM1, GAS7, IFT88, RAG1, PIAS4, F8, RBM4, DDX1, LETMD1, QRSL1, TRPS1, BMPR1A, MYO10, SLC6A8, STAT5B, RPS23, DNAJC5, CCZ1, EPB42, MARK2, QPCT, ATP5F1A, KCNA5, ZNF266, ITGA1, PARP2, LRP10, SLC17A9, FLVCR2, ARF1, PFKFB4, PITRM1, RAD50, NOL6, RASSF7, IGSF6, RPL18, PDE7A, ARL15, LMTK2, EPB41L2, NUCB1, FAM89A, IDH3B, MICAL2, STAU2, PIK3CB, LSS, SRSF5, ZNF177, RTL6, KLHL22, CUZD1, PEA15, NMT2, NUMBL, PDIA3, ACOX1, NDRG2, CD247, FANCE, SAP18, COQ10A, EBPL, EIF3F, ABCB1, DPYD, PCNT, IL10RA, TECPR2, PLAUR, GK, RTTN, ICAM2, ANO10, KDM2B, CNOT10, RMND1, TCF3, NCF4, DYNC2I1, AIFM1, ABCG2, RNF10, ZDHHC18, UBQLN1, CDC16, MMP8, MSRB1, USPL1, SULT1B1, RNF130, PFKFB3, TMEM165, IL1B, RETN, GALNT4, IL18RAP, CYB5R3, ZNF133, TEX10, NMNAT1, DOK3, PLCG1, RASGRP2, HNRNPU, LTB4R, GBE1, USF3, PGRMC2, ZNF706, CEBPB, RBM38, HACL1, FAM216A, SLC14A1, PIK3R1, EIF1B, CPSF6, BRI3, TLR6, SP1, LZTR1, CDIP1, NSUN2, S100A6, WDR11, HTRA1, GUCY2C, PCDHGB6, CIAO1, BMX, PSMC5, ALG9, SH2D1B, BTN3A3, PRKCH, UBP1, RAP2C, RHOT2, CXCL16, MAPKAPK2, ZNF589, STOM, CMTM1, PATJ, MOAP1, MAPK3, PRPSAP2, BASP1, NSUN3, PROS1, NFATC3, LMBR1L, ARHGEF9, NDUFA10, CRISP3, RNF113A, KREMEN1, RPL10, ARHGAP17, RAB18, SLC66A2, LIN7A, RHAG, CEACAM4, TBC1D2B, IMPDH1, ZSWIM4, PEX3, NFKBIZ, ZBTB5, NUP107, ERP29, MEGF9, DLG3, ERMARD, DENND4C, SMAD1, EIF4A1, ROCK1, M6PR, IGF2BP3, LPXN, ATIC, RPS11, CDC42EP3, PSEN1, PQBP1, NCOA1, PLSCR1, ZKSCAN4, ANAPC7, PIGO, IFNGR2, P2RX4, HNRNPDL, ZNF281, NCSTN, FYN, PIP4K2A, HBE1, ERCC3, RTN4, TBL1XR1, CREG1, EIF3D, COG2, PLAAT3, TRAF3IP3, H2BC21, BRD8, POFUT4, LGALS3, CDC50A, DACH1, TLR4, KRIT1, ZBTB40, DVL2, ACTR5, RHOG, MMP9, MPHOSPH9, RTCB, JADE2, DIP2C, IARS1, YEATS2, BCL2A1, TBPL1, LYPLA1, EIF2B1, SEC24C, GNAQ, RC3H2, CYYR1, RPL13A, NIBAN1, NRGN, MFAP1, ARF4, STXBP2, GPR160, FGF9, DNASE1L3, AQP1, SMARCD3, NDUFB3, ZNF224, PINK1, METTL3, MSRB2, ETS2, ZFYVE19, IPO9, GLO1, RABEPK, TTC4, H2AC6, ACYP1, OLFM4, GADD45A, RAB11A, NUB1, EHD1, CHMP2B, BUB3, FAR1, SRRM2, MGST1, TOR1AIP1, RUFY3, IFNGR1, SEC14L1, HSD17B4, BMS1, NACC1, ZNF202, DCAF7, VEZT, PHTF1, RPS4X, RIOK3, EXOSC8, RAB2B, VIPR1, EXOSC7, AP4B1, NCR3, EGF, BTK, PARP15, KLHL8, SLC25A44, STK17B, SIDT1, PYGO2, HEBP2, TSFM, ATXN2, MME, XRN2, GABBR1, MANSC1, C1RL, FBXL5, PCOLCE2, RPL12, SEMA4A, SLC36A1, MS4A1, SIRT4, IL10, BLCAP, SCYL2, MSRB3, CD36, NPL, MEAF6, VNN1, ARIH1, TLE2, MIER1, SNRNP70, CRYGS, POLR3F, C9orf78, ZNF343, TTI1, PAPOLA, SMAD3, ATF7IP2, ORC5, LRRN1, SLC7A6OS, DSE, USP3, ZNF26, GNG5, TRAPPC12, USP28, CSTA, PHF1, TLR2, CBL, TMEM129, ANKRD50, MAFG, CRY2, SSBP2, LARS2, ZAP70, BBLN, DDX46, YIF1B, PHC1, CD47, MKRN1, SETMAR, TRA2B, RTN2, ACACB, CLCF1, ZNF514, BCL6, CYFIP1, GSR, CPNE3, TAF1A, UBALD2, GP1BA, RHOT1, IFNAR1, POLG2, RPS6, BST1, CLEC3B, PITPNC1, TENT4A, EVL, KCNG1, CR1, VMP1, SGSM2, SLC1A5, TARBP1, LRRN3, ARL11, PEX11B, AGPAT1, PCED1A, PROK2, RPS12, RPS25, CSNK1D, HSPA9, ZNF671, DDX55, FAM20B, VCL, ZNF439, C3orf18, ATP6V0A2, ELANE, LRP12, CHMP7, KLHL2, MRPS6, C8orf33, STAT3, MAT2A, TUBB1, TMEM42, PPM1A, SLC18A1, FNBP1L, BLOC1S4, PRCC, UBE2I, TSPAN13, SOCS3, NELL2, YARS2, PCSK6, TNFRSF10A, IL17RA, SLC49A3, CRY1, TESMIN, ZNF211, NFE2L2, TOP3A, PIGG, ECE1, HLA-DOB, APMAP, QSOX2, APBA2, MPPE1, SERBP1, CHST12, MAP3K4, EBNA1BP2, GATA3, ZNF544, AUP1, RPL22, PACSIN1, STK3, RNF13, MAP3K6, F13A1, SLAMF1, MARCKS, YPEL1, AGTRAP, B4GALT7, AQP9, DHX30, SLTM, SHKBP1, ATP6V0B, LAX1, MAOB, GYPB, STX2, DAZAP1, ABCC4, STX10, ZNF467, F5, MORC4, LILRA4, RAD54B, EHBP1, YBX3, WASF3, PCYT1B, SMARCE1, PFKM, CYP2E1, ANGEL2, GPR84, ZC3H12B, GNB2, DDX18, DBR1, SLC20A1, NREP, PEX1, DPP7, GPR183, NDC1, NAMPT, SDAD1, SLC2A3, HK3, RNF11, PARP6, RCN1, CHIC2, HBQ1, ZBTB4, P2RY12, TRMT13, ZW10, EZH1, DDX10, H2AC7, PLXDC1, ACTR2, PTGDR, WASF1, ST6GAL1, ZNF76, EXT1, RPAP1, GNS, LDB2, E2F5, HBD, LONRF1, CTPS1, HLX, AARSD1, CPEB4, TENT5C, PSIP1, ABCB4, RNF144B, STK36, CYP1B1, PPIP5K1, EDNRB, ZNF274, OFD1, DNAJC13, BEX4, DLG4, MCM3AP, CMTM7, ITGB5, RPA1, GFUS, TIMM9, SCAND1, ROPN1L, TP53RK, FAXDC2, TOLLIP, NFATC2IP, R3HDM4, SLC27A6, ADIPOR1, CLASRP, EFHD2, CDC42, DRC9, GPR68, CA1, FBXW7, LAS1L, VASP, STRIP1, DDR1, GSDMB, RPIA, EDAR, WDFY3, PSMB1, CERK, EZR, ATXN10, FAM162A, MAP4K4, LCN2, CD72, PAFAH1B2, KANSL2, KBTBD2, RPS3, MAP4K1, PRRG4, COQ6, CD58, PLA2G6, KDM1A, FCRL3, GNA13, ITGB3, ACTR8, DMAP1, LPIN1, LAT, WDR82, ALDH6A1, MOSPD1, TRAK2, DHX15, MPO, SMAD7, TMEM87B, KIF3C, PLEKHA1, ATP13A3, DSC2, PBDC1, IKBKB, WDR26, RBM4B, CLMN, IL11RA, CDKN2D, TPD52, ABCF3, LILRB3, ANAPC1, PPBP, ABCD4, ROBO3, NUP85, BNIP3L, MLH1, MOB1A, RRP1B, MCTP2, ORAI2, ZBTB14, MGAM, ZNF324, SIPA1L2, ERGIC3, LIG1, KPNA6, ST3GAL5, BSG, TRAF1, ZCWPW1, ITPA, RIC8B, PSME1, PRKAB2, PTPRA, RPS14, TTC19, CTDSPL, ACTR1B, RMP64, NFKBIA, ASPH, CAMKK2, HABP4, NXF1, DDX5, PCBP1, EIF2B5, BCL11A, APOLD1, NFIX, COMMD7, KLKB1, VWA5A, CAB39, CPSF2, THEM4, PPP1R10, LHFPL6, SLC7A6, MSRA, GRB2, MTF1, GUCY1B1, LDHB, PTBP3, TMEM33, C3AR1, WNT10B, GRB10, KCNJ2, COTL1, CHUK, GMIP, PON2, AP2B1, PRKRA, RPL11, CPSF4, COA4, HMCES, TMSB10, SMPDL3A, PWWP3A, CCAR1, SLC7A5, UBE2F, GMPR, H1-6, NCOA5, TGOLN2, TBP, GPATCH1, LRRC36, LMTK1, CAP1, CCNL1, GLE1, UNC5CL, CLC, GABARAPL2, CD1C, EIF4A2, DOK5, EXOC4, MCOLN1, ARL6IP6, EIF3K, RBM5, GPR108, CSRNP2, SIRPA, DFFB, TMOD4, GP5, PRR3, DNHD1, YTHDF1, ALKBH5, CDK3, SERPINB2, CTNND1, PHB1, OXSM, OSBP2, KNTC1, ALOX5AP, CKAP4, DEFA4, UBE2W, RAB31, MCCC1, DKC1, MXD1, SIRPD, ANKH, CD74, SPOUT1, RBBP7, ZNF419, CD63, CUL1, PLP2, RBSN, NLRP3, PCSK7, CAPZA2, GSK3A, SPX, JPT1, LRP1, PRDM4, FMO1, STX18, CLIC5, ZFAND1, SRP68, NPRL2, TLR5, MAP1LC3A, CDK5RAP3, TSC1, MSTO1, B4GALT5, KIF3A, PLAAT1, PITPNB, DCTN4, RPL8, TLR8, DUS1L, STAT4, RPL6, STS, LEPROT, NELFCD, PGM2, MXD3, RRP8, CACNA2D2, GABARAP, XK, TBCE, BTAF1, CTSD, MTARC1, RABGGTB, VCF1, DHRS3, SLC26A8, SETD2, PSTPIP2, ENDOD1, CAMK1, PCCB, AP4E1, POP5, NVL, EFHC2, C2CD2, RALB, NAT9, ELOVL7, BRAF, PYGL, NUP88, VIL1, ACER3, WDR73, TMEM138, CEACAM6, ARPC4, ZSCAN16, HAX1, SPATA1, NLRC4, RPL14, ZBTB25, DROSHA, FHL2, KCNJ15, BANK1, MST1, HSD17B7, SF3A3, C6orf136, ZNF212, EIF2B4

Column: 13075_2021_2507_MOESM2_ESM.xlsx-S8-Unnamed_1
Genes (917): CIT, CNTN5, NR6A1, SLC35F4, MIXL1, TRNAU1AP, TTC19, CUTC, ACTN2, ACBD4, NPTXR, ZP1, GTPBP1, SEC24B, MMP10, ANKRD44, VWA8, MEI1, WBP2, ZFP91, TMBIM6, THOC7, KDM2A, ANXA13, RAB10, HAL, H4C1, OR7A17, NRG1, CALB2, CNOT2, PSAPL1, SEC23IP, RAD54L2, RHOU, ALDH1A2, LY96, SLC8A1, FRMPD2, DERA, EFTUD2, IMPA2, ZNF169, RPS27A, NR3C2, VPS9D1, GASK1B, PPFIA1, MBOAT2, ZBTB40, KCTD7, MED1, TNKS, TH, CCNE1, DOCK4, PSMG4, RPUSD4, PIWIL2, SLPI, KLF13, NRG2, ZNF507, PDE7B, FKRP, GBP4, LCE1B, ALAS2, IFT172, CEMIP2, CCNK, IL17RD, PRCC, PABPN1, PROK2, ZNF398, HSD17B11, BLOC1S1, ATP6V1B1, GATAD1, PRR14, PPIH, INHBC, AP1G1, CREG1, CCDC18, GNG5, TRAIP, RBPJ, SIGLEC9, TOR2A, BLTP2, USP6NL, PDCL, PLXNA2, ZNF750, CTSB, PTPRH, RAB5A, MS4A4A, KRABD1, RPL29, PHLDB3, POLR2J, UBE2C, RAG2, ACOT1, IGF2, NUFIP1, RASL10B, CCN1, PEX1, ZNF613, LAMA3, KLHL24, TRIR, LYPD3, OR3A1, NPTN, MX2, GRINA, VPREB1, OR10A4, MARK4, PPP4R3B, FAM174A, COX8A, PZP, MICOS10, FLVCR2, AGK, ATP6AP1, SPMAP2, MRC1, S100A14, HDGFL2, PALD1, NFAT5, MLXIPL, TDRD10, TGM1, KMT2C, TRIP11, STK32B, MGAT3, SERTAD2, HNRNPDL, ZFR2, RBBP7, LCE1E, INO80B, NEMP1, SNX6, ARRDC2, GALK2, RAB11FIP3, SLC26A6, DLST, GTF2A1, HDHD5, IRF2BP2, CDC50A, SCARA5, JMJD1C, CST11, CCND2, DHX38, C6orf163, GAPDH, CMTM2, INTS4, PCF11, SMARCC1, SFSWAP, TRIM61, FTCD, COMMD5, AKAP1, HDAC8, LRRC38, ZBTB4, NFX1, SFTPC, SPNS2, GNS, AXIN2, DTNA, B3GALT5, POLR2J2, EXOSC9, HEPACAM, ATP6V0D1, ZNF551, SNRNP40, LILRB3, BEX1, MAS1L, ZNF532, POMP, ZC3H8, ZMYND8, KMT2D, PHC2, TEX264, MTRF1, LGR4, TNRC6A, SV2A, C9orf152, CACNG2, ZNF212, FGR, PLIN5, PLLP, IQCJ-SCHIP1, PLEKHG5, SCNN1D, ENO1, ANP32D, NOL9, PCDHB3, OCIAD1, MPP2, CHAD, TGFBRAP1, WSB2, APOA5, GABRR3, MYH3, BTBD7, DMPK, RCAN3, RAB4A, TMEM59, CYP3A5, ATP5F1A, SLCO1C1, TRIM31, IFITM2, PRKRA, CXCL16, ISM1, ALOX5AP, GARRE1, FKBP3, IFTAP, ZNF681, S100A1, CHI3L1, ACP3, SMPDL3B, AKIRIN1, SBF2, CNTROB, FAM209A, ECHDC2, NECAB2, RNF13, IFT27, IL20RA, CDC25A, STC2, GAB2, MIOS, ADAMTS17, CNPY1, SNRPN, ITGAM, TAPT1, HHIPL1, PRRX2, HACD3, FOXB1, CSF2RB, FLT1, C1orf53, VWA1, ACVR1, DMGDH, REV3L, ZMYM4, PAPOLB, ZNF506, SAMD4B, ITPRID2, STEAP1B, CDH5, RSRC1, VNN2, PGD, SEC61B, TBC1D10B, LATS2, CCL2, UBA3, PAQR9, MSR1, KLK12, RBM19, PYGL, CFAP300, PLA2G4D, NLRP1, SLC19A3, LRRC3B, NHSL3, KIZ, ZMYM5, SLC10A7, DPEP3, TARBP1, CXCR1, SBF1, POU1F1, PDX1, PRDM12, MED29, HTR3B, MIDEAS, GPR153, RBM41, CAPZA2, CD14, FUS, COL4A5, IRF8, KLHL27, ZIK1, MAPKAPK5, LIN7A, ARF4, CDC42BPG, MVP, NFKB1, TRIM6, RNF5, TAMM41, TAAR9, SMC3, ZNF224, MGAM, ZNF280A, PDP1, DDX50, ZCCHC4, RAP1GDS1, RND1, MS4A8, RSPH6A, ZNF331, ERCC2, AMN, ECD, RAB6A, KRT85, HNRNPA2B1, RPAP2, CHRNA1, DDX17, OGA, BATF, SECTM1, EIF3D, ILF2, ZFP36L1, SPMIP3, CCR2, S100A4, APOLD1, CTCFL, KLF5, SARNP, BBS2, LUZP1, PTPDC1, SMC2, KCNJ13, GLUL, CATSPER2, MAT1A, CYP4F3, TTBK1, TSPYL2, IZUMO4, SIPA1L2, ZNF439, TCHP, METTL25, RAD52, BNC1, PIP5K1A, TEX2, EMSY, KLHL20, FAM228B, ATXN2, BCCIP, FOXA2, IARS2, PCDHB5, ZC3H4, QSOX1, SBNO1, OVGP1, FNDC5, ADGRG5, CD93, HCK, PTMA, SLC35G1, UCP3, WDTC1, LSAMP, KRTAP4-1, KRT82, ACTL7A, CCDC186, LMX1B, TTLL5, CDR2L, QPCTL, PIANP, MED17, MCCC2, ATF7IP, KCNG4, OSCAR, HDGF, TEX13A, DNAH10, SPPL2A, TLX2, SLC22A7, SLIRP, L2HGDH, SLC4A5, CYP1B1, RAB5C, ASB3, SNX1, HEY1, JAK3, ASCC3, SUPV3L1, TNRC6B, ACAT2, LILRB2, LAMP1, MINDY1, BRIX1, PCSK6, DTWD2, PGM3, PPP3CC, SUMO4, CDC25C, ALG9, ATP6V1A, DYM, ALDOA, TDRD9, SDCBP, ESX1, CTNNA1, MSANTD1, BMS1, NBAS, PLAC8, S100A11, MARCHF5, CLK4, ALCAM, MMP25, FGFR1, MRGPRX1, CPA6, CTTNBP2, CDC45, MAT2A, PPIG, BMP2K, GOLGA6A, ACE2, ADM, CPEB4, ZKSCAN8, SERPINB1, PRSS55, HRH2, HELQ, SACK1F, PRXL2C, SLC17A3, UGT2A3, AP2M1, NUP54, PHF20, DGCR8, PDIA6, PDE4A, CXCR2, NONO, ZNF148, NFAM1, SEPTIN7, NFE2, DOCK10, FKBP6, BPHL, ITFG1, TEX10, ABTB2, TNPO3, RAD17, DENND4A, ZNF23, ADAM11, POFUT1, MYO16, AGO4, CBFA2T2, PACSIN3, NFKBID, STRIP1, NMRK2, PHETA2, DIRAS3, TLR1, INHBB, NT5C2, MSLN, SPINK1, ALS2CL, CEP95, VAMP7, FBXO15, KBTBD2, ANKRD60, PM20D1, TP53INP1, NELL2, PLIN3, KIF20B, ME1, TST, ANKZF1, ANKHD1, TFDP3, TSPAN9, FNDC9, SUZ12, GPR17, OSGEP, FOXF2, ARPC1B, PHKG1, SNRNP35, CHD8, TEX13B, FITM1, CYFIP1, ZSCAN25, ABHD14B, NAA15, ESCO1, HDAC10, SLC25A10, LHX5, TLX1, POU6F1, FAM107B, MAPK6, FAM184B, AOC1, LRPPRC, PRDM16, PCCA, YTHDC1, CTSD, SLC35H1, MBNL2, VCAN, HNRNPH2, CTAGE1, RPLP1, LAPTM4A, CHD4, SUCNR1, GPRASP1, CWC15, METTL6, ZBTB25, SCML1, TFPI2, GPR173, RUVBL1, SLC3A1, SOD2, KDELR3, KRTAP11-1, ARHGAP44, FAM24B, ZHX3, BRWD1, FXR1, AFF4, SVOP, FCGR2C, ZCCHC7, ARHGEF9, ZMPSTE24, COQ3, THOC1, LILRB1, PTGER2, PSMD11, PPP2R2C, IFITM3, CNBD2, PPL, FCSK, ZBED6, HSPA14, KANSL2, GLP1R, TERB2, TMEM61, FZR1, NUDT18, RAB7B, RPL23A, NCBP1, MID2, DYNLT2, TRIM36, EHMT1, TM9SF2, NUP210, ACAT1, CLK2, SCIN, VPS54, ALX3, ATXN2L, MOGAT2, B4GALT1, NHSL2, RAB32, SFT2D1, ZIC4, ANKRD36B, MRPL32, GLUD2, ZNF254, CLEC3A, S100A10, IKZF3, RPL35, ZNF146, FRMD5, CALN1, LCOR, LIN9, NMUR1, MAP4K3, ROCK2, OR1F1, ARPC3, AQR, TRAPPC10, PATE2, HYAL2, PDZD9, MBD5, GCA, NDUFA5, LCN6, ESRRG, CDC6, SF3B1, GOLPH3, COPZ1, ADCY8, CALR, FLACC1, EPS15, TIMP1, CLNS1A, HERC1, PRLH, SSRP1, HNRNPA1, TGM2, UNC5CL, C1GALT1, WWP1, PRRG3, FZD8, BMPER, MAN1C1, VXN, ABHD2, AKAP14, LAMTOR1, YIPF1, POLR3E, SETD6, STAB1, OXER1, HYPK, HDAC11, PDK4, ATG14, NUDCD2, ZNF573, QRICH1, RBM11, TRRAP, CYLD, PIBF1, MAB21L2, CCND1, CEBPG, BRD2, ZNF251, KLHDC8A, SMIM3, MMP28, BPIFB6, HNRNPF, EPHX2, SSC4D, LAPTM5, BPIFA3, AGAP1, SLC30A7, IL3, WRNIP1, MAGEB3, BLVRB, LRRC45, GGNBP2, CDC25B, ERI1, PCDHB8, DDX27, UBLCP1, SHTN1, MGP, TSPO, SAMSN1, CYFIP2, RPL18A, WDFY1, TRA2A, ORC3, MMP21, NGLY1, BRAP, CCR7, CYSLTR1, RPN1, GNL2, NLRP12, XRCC3, KATNA1, SPMIP9, DNMT3A, RGCC, PCDHB13, SENP8, NUCKS1, TIGD1, HACD4, BTNL2, ANKRD34A, DEPTOR, PDCL3, TEK, CYP2C19, C19orf18, DNAJC2, UBQLNL, IRAK1BP1, CHRM1, TLR9, PNMA6A, PEX14, S100A6, GPR174, TRIAP1, ALDH1A1, CCNB1IP1, MPHOSPH9, TSHZ3, RPAIN, ITPR1, FCGR3B, ZNF248, PSMB3, EPN3, LSM7, GAS6, CEP295, DAO, HSCB, AMELX, CDK13, TSLIG2, SEC23A, MED13, RPL5, CCAR1, RASGRP2, RBMX2, CDK9, LILRB4, SIRPA, SACK1E, RCC2, KAT6A, NUDT22, SH2D5, NUDT10, REST, SLCO3A1, EPS8L3, C12orf57, JARID2, ATP6V0C, ITIH6, AQP9, THOC2, MRGPRX4, TFB2M, VPS13C, SEL1L3, POLR1G, ATP5MC2, DLGAP1, LASP1, TTN, RBFA, MLANA, ZNF544, GPR27, DRP2, EVX1, NOL4L, KRTAP3-2, MSRB1, THYN1, HYDIN, ALDH7A1, CYTIP, PLD5, MAGEB2, USP10, C1orf105, KLHDC2, SEMA5B, DDHD1, HECW1, RTEL1, DEFA6, ERH, CEBPD, ERCC5, ABCB7, USP12, ZNF554, SF1, TEC, SGO1, S100A12, SUSD3, FOXJ2, GNG10, DUSP21, DCAF8, DRC5, PCYOX1L, S100A9, PHOX2B, NOL12, BCL11B, PSAT1, S1PR3, TRIB3, TCF20, CNP, SPRY3, ST3GAL2, EML4, ANKRD35, CCNL2, DHX34, TMEM33, PTBP3, CFAP90, SINHCAF, TENT4A, NUP107, DYRK2, FUT7, TRPM2, TSSK1B, ZFC3H1, ERCC6L2, KCTD13, RBM39, BAG3, CAV3, REEP5, GABPB2, BORA, TALDO1

Column: 13075_2021_2507_MOESM2_ESM.xlsx-S9-Unnamed_1; 13075_2021_2507_MOESM2_ESM.xlsx-S9-Unnamed_3
Genes (22): ATG5, MAPK11, CXCL8, IL1R1, TRAF6, JUN, MAPK14, MAP3K7, CEBPB, RELA, IL1A, NOD2, NFKB1, CSF1, EGR1, S100A9, ICAM1, MAPK13, MYD88, NFKBIA, MAPK12, IL1B

Column: 13075_2021_2507_MOESM2_ESM.xlsx-S10-Unnamed_1; 13075_2021_2507_MOESM2_ESM.xlsx-S10-Unnamed_3
Genes (14): IL1B, RELA, FCGR1A, MYD88, NFKB1, IL6R, ATG5, IFNGR2, STAT1, FOXO1, ICAM1, STAT3, CXCL8, IFNGR1
